Source: Rummagene, which extracts columns of genes from supplementary tables. Genes are given as human symbols even where the study used another organism, and not in the table's order.

Genes (13): DACT1 LMNB1 GAPDH TCIM IL22RA1 PLAT IL10RA GPR20 ZC3H12A TLR2 PANK1 KEAP1 ARMC6
Column: Table_2.XLSX-Sheet1-Table_S2_Primers_for_real-time_PCR_in_this_study

Genes (20): SLC26A6 ZC3H12A PLIN2 GPR20 EMILIN2 CYRIA DACT1 LMNB1 CCDC97 KEAP1 TCIM CDCA7 PANK1 WDR77 PLAT KCTD11 NR4A1 NFKBIE KLHL14 ARMC6
Column: Table_4.XLSX-Sheet1-Table_S4_Top10_upregulated_and_downregulated_differentially_expressed_genes_between_the_two_groups

Paper: PMC11211278
